Paper: PMC9096442
Source: Rummagene, which extracts columns of genes from supplementary tables. Genes are given as human symbols even where the study used another organism, and not in the table's order.

Column: Table1.XLSX-Sheet1-annoatedgenes
Caption: Click here for additional data file
Genes (9): ALKBH8, CD207, OR14A16, OR7C2, ORAI1, PARG, PIK3R6, PNLIPRP2, ZNF516
